Paper: PMC9355945 (part 2 of 2)
Source: Rummagene, which extracts columns of genes from supplementary tables. Genes are given as human symbols even where the study used another organism, and not in the table's order.

Column: 41419_2022_5089_MOESM16_ESM.xlsx-Sheet1-Proteins_exclusive_hCx43-sEVs
Caption: in sEVs enriched in Cx43 as a result of the oligomycin treatment (Tables S7, **S9**)  Table S9
Genes (99): AKR1C3, ALAD, ALDH2, ARF5, ARPC1B, ARPC4, ARSB, ATP6V1C1, BLMH, BMP1, CALR, CCDC80, CLIC1, CLIC4, COL5A1, COXFA4, CPXM2, EHD4, ENO2, EPB41L2, ETFB, FBLN5, FST, GNB2, GYG1, H1-4, H2AC6, H2BC21, HAPLN3, HNRNPH1, HNRNPR, IARS1, ITM2B, KRT31, KRT33B, KRT82, KRT85, KRT86, LAMA1, LAMA2, LAP3, LOXL1, MAN1A1, MAT1A, MFSD1, MXRA8, MYL6, MYO1D, NEGR1, OLFML2B, ORM1, PARK7, PARP1, PDCD6, PDGFRA, PLXNB2, PNP, PODN, PPIC, PRKDC, PRSS2, PRSS3, PSAT1, PSMB4, PYGL, RAN, RPL12, RPL13, RPL17, RPL18A, RPL24, RPL3, RPL30, RPL5, RPS13, RPS18, RPS19, SEPTIN9, SFRP1, SLC2A1, SNRPD3, SNRPN, STX7, SUMO4, SVEP1, TAGLN, TINAGL1, TPM4, TTN, TTYH3, TUBB1, TUBB2B, UBA1, UBC, XRCC5, XRCC6, YWHAB, YWHAG, YWHAQ

Column: 41419_2022_5089_MOESM14_ESM.xlsx-UT-Unnamed_0
Caption: were commonly shared but differentially expressed due to the Cx43-enrichment (Fig. 6a and Tables **S7**)  Table S7
Genes (746): A1BG, A2M, ABCC1, ABI3BP, ACAA2, ACAN, ACP2, ACTA1, ACTB, ACTG1, ACTN1, ACTN4, ACTR3, AEBP1, AFM, AFP, AGPAT1, AGRN, AGT, AHCY, AHNAK, AHSG, AK1, AKR1C1, AKR1C3, ALAD, ALB, ALCAM, ALDH16A1, ALDH2, ALDOA, ALDOB, AMY2A, ANGPTL2, ANK1, ANPEP, ANTXR1, ANXA1, ANXA11, ANXA2, ANXA4, ANXA5, ANXA6, ANXA7, AP2A1, AP2B1, APCS, APOA1, APOA2, APOB, APOC3, APOE, APOH, ARF1, ARF4, ARF5, ARG1, ARHGAP1, ARL6IP5, ARL8B, ARPC1B, ARPC4, ARPC5, ARSB, ASAH1, ASS1, ATP1A1, ATP1B3, ATP2B4, ATP5F1A, ATP5F1B, ATP5PO, ATP6AP2, ATP6V0A1, ATP6V0D1, ATP6V1A, ATP6V1B2, ATP6V1C1, ATP6V1E1, AZGP1, B4GALT5, BGN, BHMT, BLMH, BMP1, BROX, BSG, BST1, C1QB, C1QC, C1QTNF3, C1R, C1S, C3, C4A, C5, C9, CA1, CA2, CA3, CALR, CALU, CAPG, CAPZB, CASP14, CAT, CAV1, CAVIN1, CCDC80, CCSER2, CCT2, CCT3, CCT4, CCT5, CCT6A, CCT7, CCT8, CD109, CD151, CD276, CD44, CD47, CD59, CD63, CD68, CD81, CD82, CD9, CD99, CDC42, CDH13, CDSN, CEMIP, CFAP100, CFB, CFH, CFL1, CHI3L1, CHI3L2, CLEC11A, CLIC1, CLIC4, CLSTN1, CLTC, CLU, COL12A1, COL14A1, COL15A1, COL1A1, COL1A2, COL3A1, COL5A1, COL6A1, COL6A2, COL6A3, COL8A1, COMP, COPA, COPG1, CORO1C, COXFA4, CP, CPNE3, CPNE8, CPQ, CPS1, CPXM2, CSF1, CSPG4, CSTA, CTSA, CTSB, CTSD, CTSF, CTSG, CTSK, CTSL, CTSZ, CYB5R3, CYBRD1, CYCS, DCD, DCN, DDX39B, DEFA3, DERA, DLST, DNPEP, DPP4, DPP7, DPYSL2, DSC1, DSG1, DSP, DSTN, DYNC1H1, ECM1, EDIL3, EEF1G, EEF2, EFEMP1, EFEMP2, EHD1, EHD2, EHD4, EIF3A, EIF3C, EIF4A1, EIF5A2, EMILIN1, ENG, ENO1, ENO2, ENPP1, EPB41L2, ERLIN2, ETFB, F2, F5, FABP5, FAP, FASN, FBLN1, FBLN2, FBLN5, FBN1, FGA, FGB, FGG, FHL1, FKBP10, FKBP1A, FLG, FLG2, FLNA, FLOT1, FLOT2, FMOD, FN1, FSCN1, FST, FSTL1, FTH1, FTL, GANAB, GAPDH, GAS6, GBE1, GBP4, GC, GDI2, GGCT, GGH, GGT5, GJA1, GLMP, GLUD2, GNAI2, GNAS, GNB1, GNB2, GNG12, GNMT, GNS, GOT2, GPC1, GPC6, GPI, GPNMB, GRN, GSN, GSTA5, GSTM5, GSTO1, GSTP1, GYG1, H1-2, H1-4, H1-5, H2AC1, H2AC14, H2AC6, H2AZ2, H2BC14, H2BC21, H2BC26, H3C15, H4C1, HAPLN1, HAPLN3, HBA1, HBB, HBD, HBG1, HEXA, HEXB, HGS, HGSNAT, HLA-A, HLA-C, HMGCS2, HNRNPC, HNRNPH1, HNRNPK, HNRNPR, HP, HPX, HRNR, HSD17B4, HSP90AA1, HSP90AB1, HSP90B1, HSPA1B, HSPA4, HSPA5, HSPA8, HSPB1, HSPD1, HSPE1, HSPG2, HTRA1, HYDIN, IARS1, IDH1, IFITM3, IGF2R, IGFBP2, IGFBP3, IGFBP4, IGFBP6, IGFBP7, IGLL5, IGSF8, IQGAP1, ISLR, ITGA1, ITGA11, ITGA3, ITGA5, ITGA7, ITGAV, ITGB1, ITGB5, ITIH1, ITIH2, ITIH3, ITM2B, JCHAIN, JUP, KIF5C, KNG1, KPLCE, KPNB1, KPRP, KRT1, KRT10, KRT13, KRT14, KRT16, KRT17, KRT27, KRT4, KRT5, KRT6A, KRT6B, KRT6C, KRT75, KRT77, KRT78, KRT80, KRT9, LAMA1, LAMA2, LAMA4, LAMA5, LAMB1, LAMB2, LAMC1, LAMP1, LAMP2, LAP3, LCN1, LDHA, LDHB, LEPROT, LGALS1, LGALS3, LGALS3BP, LGALS7, LGMN, LHFPL2, LIPA, LMBRD1, LMNA, LOX, LOXL1, LOXL2, LOXL3, LPAR1, LRP1, LRP10, LTBP2, LTF, LUM, LYZ, MACROH2A1, MAMDC2, MAN1A1, MARCKS, MAT1A, MDH1, MDH2, MELTF, MFGE8, MFSD1, MGP, MIF, MINK1, MME, MMP1, MMP14, MMP2, MMP3, MPO, MRC2, MSN, MVP, MXRA5, MXRA8, MYADM, MYH9, MYL6, MYO1C, MYO1D, MYOF, NAGLU, NBAS, NCSTN, NEGR1, NID1, NID2, NME2, NPC1, NPM1, NPTN, NRP1, NT5E, NUCLEOLIN, OGN, OLFML2B, OLFML3, OMD, ORM1, OTC, P4HB, PAPPA, PARK7, PARP1, PCBP1, PCOLCE, PCOLCE2, PDCD6, PDCD6IP, PDGFRA, PDGFRB, PDIA3, PEBP1, PENK, PEPD, PF4V1, PFKP, PFN1, PGAM1, PGD, PGK1, PGM1, PHGDH, PI4K2A, PIP, PKM, PKP1, PLBD2, PLD3, PLEC, PLOD1, PLPP1, PLPP3, PLS3, PLSCR3, PLTP, PLXNB2, PNP, PODN, POSTN, PPIA, PPIB, PPIC, PRDX1, PRDX2, PRDX4, PRDX5, PRDX6, PRELP, PRG4, PRKDC, PROCR, PRSS1, PRSS2, PRSS23, PRSS3, PSAP, PSAT1, PSMA1, PSMA2, PSMA3, PSMA4, PSMA5, PSMA6, PSMA7, PSMB1, PSMB2, PSMB3, PSMB4, PSMB5, PSMB6, PSMB7, PSMB8, PSMC1, PSMC2, PSMC5, PSMD1, PSMD11, PSMD14, PSMD2, PSMD3, PTGFRN, PTTG1IP, PTX3, PXDN, PYGB, PYGL, PZP, QSOX1, RAB10, RAB11B, RAB1B, RAB2A, RAB5C, RAB7A, RAC1, RACK1, RAN, RAP1B, RBP4, RECK, RHOA, RHOC, RNH1, RPL10A, RPL11, RPL12, RPL13, RPL14, RPL15, RPL17, RPL18, RPL18A, RPL22, RPL24, RPL27A, RPL29, RPL3, RPL30, RPL4, RPL5, RPL6, RPL7, RPL7A, RPL8, RPLP0, RPS10, RPS13, RPS14, RPS16, RPS18, RPS19, RPS2, RPS20, RPS23, RPS25, RPS28, RPS3, RPS3A, RPS4X, RPS5, RPS6, RPS8, RPS9, RPSA, RTN4, S100A11, S100A4, S100A6, S100A7, S100A8, S100A9, SAA4, SANBR, SCAMP3, SCARB2, SCP2, SCPEP1, SDC4, SDCBP, SEC23A, SELENBP1, SEMA3C, SEPTIN9, SERINC1, SERPINA1, SERPINA3, SERPINA7, SERPINB12, SERPINB3, SERPINB8, SERPINC1, SERPINE1, SERPINE2, SERPINF1, SERPINF2, SERPING1, SERPINH1, SFRP1, SFRP4, SGCD, SGSH, SHROOM3, SIDT2, SIRPB1, SLC12A2, SLC16A3, SLC17A5, SLC1A4, SLC1A5, SLC2A1, SLC35F6, SLC38A2, SLC39A14, SLC3A2, SLC44A1, SLC44A2, SLC4A1, SMCO2, SMOC1, SND1, SNRPD3, SNRPN, SOD1, SOD2, SOD3, SPARC, SPOCK1, SPP2, SRI, SSC5D, STAM, STEAP4, STIM2, STOM, STS, STX7, SUCLG1, SUMO4, SVEP1, SYPL1, TAGLN, TAGLN2, TCIRG1, TCP1, TF, TFG, TFRC, TG, TGFBI, TGM2, TGM3, THBS1, THBS2, THBS3, THY1, TIMP1, TIMP2, TINAGL1, TKT, TLN1, TMBIM1, TMEM106B, TMEM119, TNC, TNFAIP6, TNXB, TPI1, TPM4, TPP1, TSG101, TSN, TSPAN3, TSPAN4, TSPAN6, TSR1, TTN, TTR, TTYH3, TUBA1B, TUBA1C, TUBB, TUBB1, TUBB2B, TUBB3, TUBB4B, TXN, UBA1, UBA52, UBC, UGDH, UGP2, VAMP7, VASN, VAT1, VCAN, VCL, VCP, VIM, VPS35, VPS37C, VPS4A, VTN, WARS1, WDR1, XRCC5, XRCC6, YWHAB, YWHAE, YWHAG, YWHAQ, YWHAZ

Column: 41419_2022_5089_MOESM18_ESM.xlsx-Sheet2-Common_proteins_OA
Caption: in gap junction-related proteins, including several α/β-Tubulin proteins, GNAI2 and GNAS (Tables S7, 8, **S11**)  Table S11
Genes (43): CD9, COL12A1, COL1A1, COL6A1, COL6A2, COL6A3, CYCS, FN1, GNAS, GNS, H1-5, H2AC6, H2AZ2, H2BC14, HSP90AB1, HSPA1B, HSPA8, IGFBP3, ITGA3, ITGAV, ITGB1, ITGB5, LDHA, LDHB, LOX, LOXL1, MMP2, MVP, PARP1, PRSS1, PRSS23, SERPINB12, SERPINB3, SERPINE1, SERPINE2, SERPINF2, THBS1, TIMP1, TIMP2, VCL, VIM, XRCC5, XRCC6
